Paper: PMC4284805
Source: Rummagene, which extracts columns of genes from supplementary tables. Genes are given as human symbols even where the study used another organism, and not in the table's order.

Column: ncomms6770.pdf-0-MLXI_PL
Genes (5): ABHD11, CLDN4, STX1A, CLDN3, DNAJC30

Column: ncomms6770.pdf-2-CALN1
Genes (5): GALNT17, NSUN5, FKBP6, FZD9, AUTS2
